Paper: PMC6355829 (part 3 of 6)
Gene lists read by software from the paper's tables and supplementary files (Rummagene). Names were converted to human gene symbols, whatever the organism studied; row order is not kept.

Column: mmc5.xlsx-3_MesoII_ctrl_VS_treated_single-geneSymbol
Genes (1380): SUGP2, CMTR1, REPIN1, INO80, YBX3, DOLPP1, NFKBIA, ELF3, KRT80, TOX4, NRAS, CDC25A, RPAIN, MCM3, ANXA5, E2F4, TIMM17A, DPH2, GUK1, WDR73, DPF2, PPP2R2A, CCDC66, TRA2B, EIF4A3, PTPRM, NSD1, UBE2Q1, UFD1, API5, GTPBP2, CBX6, COQ6, GALT, HNRNPH1, TIPARP, PDHB, MRPS18A, MSANTD3, KIAA1671, POGZ, RPL21, NUFIP2, PSMD12, BCLAF1, TMEM87A, DCXR, RRM2, OSGEP, THAP1, CEBPZ, CREB3, RNF4, PAIP1, MITD1, RNF126, STX4, ZNF593, LBR, SRRM2, MGAT4B, GLUL, BAZ1A, CRKL, PELP1, RNF40, RBM17, EIF3F, PSMD14, HCCS, KMT5B, ARHGEF2, SFT2D1, HIF1A, CDC42SE1, RPL10A, FBXW5, PIAS1, ASPH, KIF5B, RPS27A, PRPF4, IST1, TASOR2, MAP2K7, CLUH, TUBA1A, GNB2, BANF1, PROSER3, KRTCAP2, CIRBP, FLNC, PPAN, TRIM33, RNF181, RBM5, CHD8, UBXN11, ACTR3, PPP4R3A, ZNF317, TNFAIP2, MAT2A, ODC1, OXR1, DUS3L, SIK1, PPIL3, SUPT6H, TBC1D20, TIPIN, DNAJC14, BCKDK, ILF3, DNAJB6, RANBP1, DNAJB11, EIF6, PAWR, PLK4, CCNK, SEMA4B, EIF3E, PTMA, ZNF207, PIH1D1, MED8, TGOLN2, TNFAIP3, ZNF7, EEF1B2, NMT2, PRRC1, ADAT1, RPP38, TRAF2, PQBP1, ABCC3, PITPNB, USF2, RPS27L, STRN4, POLR2C, TMEM147, KDSR, NARF, SAR1A, ANLN, PRP4K, GPR108, TOP2A, PRPF8, RAD23A, PCID2, SPOP, RBM39, PSMD2, MLST8, VAPB, BUD23, PMAIP1, RHOT2, NGDN, SETD5, QTRT2, DCAF7, MARK2, FSAF1, RNF44, RPRD2, RPL14, NFYA, SRSF7, TMED9, MRPL15, MMADHC, EXOSC8, HMGN2, TAB2, FLVCR1, PAXBP1, BRIX1, CLN3, SRPRA, KIF23, LTBR, CHEK1, B4GALT3, HUWE1, KDM3A, WAC, NIFK, ID3, SS18, TCF7L2, UBE2R2, RPL5, ZPR1, VTA1, POLR1B, MORF4L1, EIF1, CD55, PTBP1, SELENOS, SREK1IP1, RPL12, RAB21, KCTD7, MFHAS1, SMURF1, GPX4, NRBP1, NEDD4, EIF4E2, GORASP1, CLPP, BCL2L2-PABPN1, CPSF1, MSRB1, DYNLL1, SGK1, RIOK1, TJAP1, SRSF5, KIF20A, RUVBL2, PRAME, TUBA4A, GCLC, NUDT21, TTC5, MTF2, SLC25A22, BTF3, AKAP8, YTHDF2, NUP50, KPNA4, EXOC3, KRT8, FKBP2, CC2D1B, PRPF39, RPL7A, PTPA, KPNB1, BHLHE40, RPL26, TFAP4, FTH1, KLHL21, MED15, TSEN54, UBE2T, GPRC5A, SLAIN2, ARL16, TNFRSF10B, PA2G4, PSMD11, POLR2B, GPBP1L1, TPT1, FASTKD3, NADK2, PPIB, PABPC1, CWC15, CUTC, U2AF1, HELLS, SERTAD3, SH3BP5L, RPL37, CCT7, ZNF512B, QKI, PRKCSH, TRAPPC14, HNRNPA1, PSMA4, PNP, MCM2, SMYD2, CXCL8, EIF4B, CHMP7, ZNF276, LAMB3, ZNF274, POLDIP3, DENND4B, HAX1, RPL13A, SLC20A1, TRAF4, FAM241B, UNC45A, PRKAB1, COIL, RPS11, TNRC6A, RSRC2, WDR11, DMAP1, TNFRSF10D, THUMPD1, MAP7D1, SMARCD3, DUS1L, G2E3, YAP1, PEX1, ZNFX1, MARF1, HNRNPF, UBE4A, SCYL1, SRCAP, FIBP, SCAF4, EIF2B5, ZNF692, RACK1, BUB3, PTP4A2, PPP4C, DSN1, CHD2, PIP4P1, GTF2F1, ZNF76, NTMT1, EGLN1, PIM2, TOE1, IFRD1, CXXC1, CLK1, DYRK1A, PRC1, SIN3A, TBC1D10A, ARAP1, CHKB, PPP2CA, ATF2, NDUFS3, ANKRD13A, BAZ2A, PTTG1, CDCA5, PRPF38B, LATS1, COQ10A, BICD2, EREG, NOP56, ARL6IP4, TUBA1B, POLR1C, ZNF687, E4F1, RGS2, GPATCH2L, RPL18, RFWD3, LY6K, ZFP91, JMJD6, GGNBP2, NUCLEOLIN, EGLN2, CFAP20, KHSRP, SCHIP1, SNRPG, PCBP2, CERS2, ARHGEF12, ZNF75A, SERF2, RPS7, ABCE1, RPRD1B, DCAF13, GTPBP3, ARL5B, CFL1, AKT1, SRSF6, GPATCH4, RPS4Y1, RPS15A, RABGGTB, PLPBP, RPL35A, THOC6, FLII, IL11, CCNA2, ZBTB40, ARMCX6, HMGXB3, ZSCAN25, ZSWIM8, SNX17, RPL15, PSMA7, GSTK1, COPS2, C1QBP, PRPF40A, ATF3, EWSR1, EEF1D, MFF, CDC37, SF1, OSER1, AURKB, MAF1, MCM7, NKTR, SRSF4, NARS1, IL32, QTRT1, DDX42, NOM1, PPP2R1B, MED17, RAB1A, DUSP11, TPM1, PFAS, UHRF1, RBM33, CSNK2A2, RRN3, SIDT2, DVL2, TACC3, SON, USP38, LDHB, SET, ABL1, SRSF1, NOL11, HECTD1, CPSF7, PAF1, RPS26, RPS4X, PSMB4, EIF3A, DBNDD2, RPS25, NOP2, TTF1, BCAR1, XPO1, BYSL, RPL35, BMAL1, HDGF, DNTTIP2, TIMM44, CAPN2, RREB1, SSR3, SSB, RAB24, FBXO5, GPS1, NUP35, CLK3, TMEM183A, MAT2B, KIF22, SLC5A6, TES, PHB2, MTX1, GPS2, VDAC3, CNOT1, RAD21, RPL19, SUN1, ZNF462, CNOT3, ATP8B3, MRPL20, ALDOA, EIF3M, EIF4A2, FXR2, TRIP6, TMEM43, ZNF146, UBE2D3, MRPL51, PPP1R12A, LRCH4, GIGYF1, PDE12, SLC39A11, RBM7, PPIA, SAV1, RUSC1, MIDEAS, FHOD1, PPP2R2D, KRT7, RBBP7, STT3A, TMEM18, ZBED11, DKC1, SLC25A38, PSMA6, CBX4, AMOTL2, MYG1, MAN2C1, MYNN, PTPN3, DDX24, AURKA, NOLC1, RICTOR, CNTROB, RELA, MSL1, LTA4H, STRN3, G3BP1, DCAF15, SRP14, LYPLA2, PISD, MYBBP1A, MBNL1, KPNA2, ATP5F1C, YTHDF3, RPL32, MTCH1, EIF1AX, POM121C, KDM2B, ANKRD13D, KHDC4, NDUFV1, CTDNEP1, RCOR1, FANCG, FTSJ1, TACC2, RPS2, GTSE1, FLNB, SNRPB, JTB, DENND5B, C8orf58, UBE2J1, DMAC2, B4GALT5, MRPL52, KLHDC2, RPL9, KLC2, RBM26, U2AF1L4, CNBP, AKR1B1, C6orf62, MTA2, UBXN6, CSNK1A1, PANK2, NET1, NOC2L, PSMC5, CCDC6, IRF1, RBM8A, NACA, METTL2B, NRBP2, SNU13, DDX56, TPCN1, HNRNPDL, LEMD2, LENG8, SNRPD1, NR4A1, MAK16, UBXN8, NFKB2, FBL, SAT2, RPS28, CSRP1, CTPS1, ATP1B3, EIF3H, YRDC, GRINA, KAT2A, SPAG5, PCGF1, RPL4, PIDD1, GNL3, RNF14, ATG16L1, PRCC, PWP2, TMX2, TFIP11, GRSF1, ELOB, DDX6, FASTKD4, EIF3G, RLIG1, MPDU1, SIRT7, ANKRD10, RPL7L1, KANSL2, HNRNPL, TECR, ACADVL, JADE1, STAM, TRIM28, DDIT3, RPS9, BCAR3, RDH13, RPL31, RPL41, DDX39A, NCOA4, C2CD2L, EFHD2, ZNF638, LRR1, NAMPT, RAN, RNF138, ETF1, IMP4, ETV3, ACIN1, NDUFV2, NUP155, MDM2, TMEM208, WIPF2, RPL24, PABIR2, HSPA5, ATP2A2, MIDN, NUAK2, PPIE, NSUN2, TESK1, CDCA8, NR1H2, ZEB1, HNRNPK, FAM133B, CACYBP, ABCF3, RTRAF, EDC4, PTP4A1, HELZ2, PCGF3, BRPF1, WDR75, ATP13A1, SMARCE1, ATF4, AP3D1, DNAJC25, HYOU1, SPATA20, CCT5, ANKS3, WEE1, FOXJ2, EIF4G2, PFKFB3, DDX5, ATXN2L, CKAP2, ZZZ3, S100A13, ERRFI1, OBI1, CCT4, NAB2, GAPDH, GAPVD1, TFAM, TLK1, HNRNPH3, RHOU, CSNK1G2, LRRC59, NOL8, ASNSD1, NUP62, GGA3, BMI1, NIP7, ELF2, WBP11, C1orf174, TSC22D2, SRC, THBS1, VEGFA, CD151, ZBTB35, TACO1, TONSL, THAP7, ESS2, UBTF, ZC3HAV1, ANAPC5, NDUFS7, ATR, PTGES2, CTDSP2, TRMT2A, TLE4, RRP1, NOB1, IDI1, ABL2, PCYT2, MAP1S, AKAP8L, CALM3, WNK1, PRELID1, ARHGEF26, ENAH, PSRC1, EIF3D, PAK1IP1, SREK1, DHX9, RBM25, SLC22A5, LIN37, RPL27A, EXOSC9, ARRDC3, EMG1, NDUFV3, HMGN1, RPS12, EIF4A1, IMPDH2, FDFT1, MED13, ZYX, ABHD17A, ATG9A, MCAM, CBLL1, FADS3, MARCHF6, STK16, CTU2, EIF1AD, PRPF3, RPS21, SOCS2, KRT18, MACF1, STOML2, SF3A2, USP10, ABCD4, PHF19, HNRNPC, HSP90B1, CCT6A, MDH2, PXN, CNN2, DDX41, RPL30, CCDC14, AMD1, CEP170, OS9, ARFGAP1, SYVN1, NSMF, ILK, CHUK, NFE2L3, LMNA, PLEKHG3, ZNF3, MRPL28, DDX3Y, SOD1, EIF4G1, MSTO1, KAT5, CREBZF, MCM9, SMC3, MRTO4, STX10, GNAS, SUOX, TSR1, IDH3B, MYL6B, GUCD1, PARP2, ZFAND5, CHPF2, CCS, ZNF669, RAB34, CDIPT, ACOT9, SCAF8, TRA2A, CCT2, RIOK2, ATG4B, SPEN, MRPL38, CCNB1, BAP1, PSMD4, PDSS1, CDK2, SUN2, PSMC1, WDR3, MUS81, DUSP5, PRMT5, BLTP2, HSP90AB1, ASXL1, PLK1, UCHL1, RAB30, ZNF655, ZNG1E, SMARCC2, KRI1, MAPK7, SMG7, MT1E, TTK, CELSR3, DEDD, HSPA9, NELFCD, TMEM41A, JMJD1C, INTS11, TCP1, RPS20, SURF6, ARFGEF1, MKI67, MRPS22, MRPS30, AAMP, CHMP1A, FAM219B, PLAU, TNPO2, SERP1, PDCD6, ATG14, SRRM1, METTL3, TAF1D, PGAM5, TPM2, MYL6, NSUN5, TGFBI, GTPBP4, SPTAN1, RPS16, SMAD7, CNOT2, LPCAT4, MTG1, NFKBIE, EEF1A1, PITPNM1, NEURL4, SAP30BP, BRD8, PFDN2, HTATSF1, COQ8B, PNISR, CCDC51, CHTOP, BRMS1, LSM1, PHF5A, PSMD7, SLC2A1, POLR1E, MALSU1, NPM1, TXNRD1, CDR2, UNC50, SF3B6, ARL8A, MAN2A2, RAB11FIP1, SRSF3, SMTN, PIP5K1A, RHEB, RPL3, GNA12, SYNCRIP, MICALL2, SMPD4, FAM3C, USF1, PTGES3L-AARSD1, ELAC2, PANK4, SLC35F2, FXR1, BCL3, KDM5B, RPLP1, CENPT, SETD1B, CARS1, IRF2BP2, ZNF800, VEZF1, UAP1, NIT2, ITGA5, PRR14, PABPC4, DRAP1, NAA30, ZNF384, NDUFA10, NBPF15, ANKRD28, UBE2C, AMPD2, BECN1, ARHGAP21, CCAR2, DDX47, URB2, DDX3X, UBXN1, TPR, DBR1, XRN2, UTP15, CCNL1, FBXO9, MBD6, RNASEH1, ILF2, DMTF1, PFDN5, CHMP2A, PTGES3, WAPL, COPG1, EXOSC2, HMGCR, NT5C, UBXN4, FTSJ3, EPHA2, RNF13, CCDC186, SLC25A3, TP53BP2, CCN1, PFDN1, ZMYM5, TM9SF3, NOSIP, KLHL42, IPO7, TOP1, TSSC4, MIS12, CDK1, HSF1, WDR1, LAMA1, TUFT1, YWHAE, MLF2, PCSK7, NONO, LDLR, RPL10, RPS3, SHC1, TJP2, DCTN1, NUP153, NAA25, HDAC10, CDC5L, ACTR8, TRMT1, UPP1, PNKP, RNF145, VPS51, DDX21, FOSL1, RNF7, SMYD5, NR2C1, PPM1D, SHOC2, TRIP10, KDELR2, E2F6, GSPT1, MKNK2, CD46, AKIRIN1, IFFO2, PSME2, F11R, ACP2, EDRF1, TTC31, PPRC1, KCTD10, RBM3, MED6, TM4SF1, ATXN7L3, IPO4, BIRC2, ADM, RANBP3, MCMBP, NAA40, SRP68, DDX55, EIF5A, ECI2, RPS19, SHMT2, AP3M1, KIAA1191, UBE2N, UBA52, GPATCH8, SLC35B1, EXOSC10, NAT9, WSB1, UNC119, VIM, ZNF598, POMT1, SF3B3, CDC20, HMG20B, LZTR1, PHF12, APEH, SLC38A2, NAGK, ANXA1, CDK11A, CCNT1, DCBLD2, AZIN1, THRAP3, CYTH2, VPS28, RFK, ZFAND1, TUSC2, RPS14, UQCRB, ORMDL1, RPS27, SRRT, AUP1, ZKSCAN5, VAPA, POLR2G, PKM, DDX20, PSMC3IP, CDC40, ORC5, UBE2K, CENPA, ZWINT, CSK, ENTPD7, GID8, GPBP1, CHRNB1, CLPTM1L, G3BP2, MIEF1, RELT, RPL13, HCFC1, FBXO7, VPS11, HSPH1, TAF1C, DNAJB2, RETREG2, PNN, ATP6V0B, URGCP-MRPS24, RFNG, SLC25A11, RBM22, IFI30, CBR1, RSL24D1, PXMP2, SIRAL1, SNW1, HSPD1, SERBP1, RRP12, SAMD8, MATR3, SMC2, RPS6, MEF2D, SART3, MIER1, NME1, EIF2B4, MRPS11, CCDC9B, COX4I1, ULK3, ADRM1, ZRANB1, LRPPRC, MAP2K3, GRK2, GFUS, PSMC6, SSRP1, EIF3B, TINAGL1, CGAS, TIMM23, RIC8A, PSMC2, PRPF38A, RIT1, RCHY1, AIRIM, IFT43, COPS5, DLG1, NABP1, ATG4D, SRSF2, EPC1, CWC25, POLR2I, CDK5RAP3, VCP, ETS2, MBD1, RPS6KC1, BDH2, SUPT7L, ZNF121, ALYREF, SMG5, AK2, NEK9, RPS15, CIT, CRTC2, CCDC12, IFRD2, NMD3, CELF1, RSRP1, NOP53, RPUSD4, SLC3A2, PSMD6, WDR74, RIOK3, HSPA8, EMD, ANKRD1, UGCG, DDX17, DNAJA1, HNRNPU, ARF1, ABHD11, USP42, RPL28, BTN2A1, LRRC57, BCL9L, VPS26C, ACTG1, SLFN11, DNMBP, TMEM259, GGA2, MCRS1, UCK1, VDAC2, POLE3, NKIRAS2, ESYT1, PRPF19, ZNF24, PPP1R37, GON4L, GNL2, PLK2, ZNF92, ARHGAP11A, DDX51, ZCCHC8, APEX1, MRPS2, PPIF, FKBP10, GRHL1, ALKBH2, USP14, RPL37A, FAM199X, VMA12, H3-3B, CHORDC1, ZC3H11A, HDAC7, HGS, CMTM3, ARHGAP5, H2AZ1, MRPL55, PLK3, ARCN1, VHL, RND3, CIBAR1, MRPL4, UBE2G2, RPS3A, SLC71A1, RPS6KB2, ACTB, UQCRQ, SAFB, CYB5D1, ZNF184, RNF220, SMAD5, HNRNPM, SOD2, TIA1, CSNK1D, EFNA1, PUM2, WDR43, PPP1R9B, BCOR, THAP12, RTN4, GTF3C1, TMEM39A, IVNS1ABP, SLC7A6, LARP1, FLT4, KMT2D, TARS1, NRBF2, METTL17, TFPI, XAB2, CDCA2, KMT2B, PATL1, DDX23, ARHGDIA, SPINT2, SLC12A4, RPLP0, NCBP3, RPL17, FOSL2, SBNO2, GRAMD1B, MITF, CCDC43, CCNT2, ESRP2, DBF4, PGAM1, FLAD1, PSME3, MCL1, ERP29, LSG1, PIEZO1, WDR82, PDCD10, NXF1, EIF5, USP8, PSMD8, TRMT112, GOLT1B, SMURF2, UBE2G1, RMP64, MLX, B2M, HDLBP, NOP16, RBMX, MMS22L, NOL6, PSMC4, RAD9A, TCERG1, BRF1, GMPPA, FAHD2A, CDK16, SEMA7A, RNF111

Column: mmc5.xlsx-4_STO_ctrl_VS_treated_single-geneSymbol
Genes (1649): USF1, AUP1, PUM1, DYNC1I2, CRTC2, ORC1, C19orf53, RNF44, PUF60, DNAJC8, ABL1, TBC1D25, URGCP-MRPS24, TRIM28, CLUH, NIPA2, TRAPPC14, UBE2I, TIMM21, LIN54, DDX47, SELENOM, NOP16, SLC44A2, KLF4, FKBP11, TOE1, TPX2, CCNT2, TACC3, PRMT5, SYNCRIP, AMMECR1L, DDA1, SBNO1, STRAP, FSAF1, SRRT, TRA2A, PGAM1, LIN37, PCGF3, TMBIM1, PAK1IP1, RPL3, UBE2K, ABHD10, CCT5, DSN1, EP300, CYTH2, CHEK1, AMD1, CCT6A, GGNBP2, CNOT2, ZNF207, ARID4B, PTGES3, TFIP11, ATXN7L3, RPS27, TRIM41, INTS11, DHX9, EREG, THRAP3, PSMC5, NDUFS3, NMT1, SPTBN1, TSC22D1, MTIF2, KCTD7, PSMC3IP, EPC1, SLC3A2, KLHDC4, RPS3, ANKRD10, BAZ1B, TFAP4, DAPK3, NUP35, SEC62, ARHGAP32, RFC1, DNAJB11, CALM2, PLAU, IGF2BP2, YRDC, MAN2A2, BCS1L, POLR1B, FBXO7, TEPSIN, AURKB, SKA3, MAP3K9, ATF2, PELI1, ITPRID2, SPSB3, EEF2, SMARCE1, FAM50A, DCTN1, IGHMBP2, DDX19A, PHF12, AREL1, NAGK, TMOD3, TOR1AIP1, CLN3, HCCS, CCNA2, TACC2, DDI2, TNRC6A, MMS19, CDCA2, MLEC, FAM3C, RAB11FIP1, EIF1AD, NXF1, LMO7, MFSD2A, NKIRAS2, CNOT3, KIF22, TLE3, SLK, FAM13B, GPS1, RPRD2, PAFAH1B2, RPL31, G3BP1, CCNB1, STK16, ZNFX1, IFI30, CYB5D1, HSP90B1, CCDC9B, MIS12, GNL3, HIF1A, DSG4, TMEM106C, YDJC, METTL2B, HECTD1, MT1E, CDCP1, BAZ2A, ALKBH5, BMP4, OBI1, HNRNPDL, B4GALT3, RGS2, UTP15, RPL37A, MISP, MAP7D1, ARHGAP35, PLXNB2, SNRPD1, CDC5L, MRPL28, SMYD2, GSTK1, RAB1A, SREK1, EEF1A1, RAD54L2, PSRC1, RBM5, VHL, TACO1, MED1, DSG3, MCL1, PSMD12, RPL13, CSNK2A2, RELA, PUM2, MED6, RBM6, PRKACB, SINHCAF, POLR2G, ALKBH2, TCP1, MMS22L, DCLRE1B, SAT2, MBIP, DMKN, PRCC, UPP1, ZNF598, CDC42SE1, UBE2C, DUSP11, NSA2, OXSR1, CHD2, MTF2, BLTP2, ZC3H11A, RPS6KC1, MRPL55, NABP2, SMURF1, EIF4A2, DDX49, COPS3, RBM3, SRCAP, MRPS11, CDC42SE2, TIMM8B, UPF1, BAG4, HDAC1, KIAA1191, KPNB1, POLR1C, PNN, RREB1, UBE2R2, SETD5, PPIL3, ABHD5, KAT5, ADNP, H3-3B, E4F1, GMPPA, SF1, EAF1, SREK1IP1, SUGP2, TRAF4, ADCY3, DHX38, ARF1, RDH13, WDR1, AP1G1, DHPS, PPP1R9B, RBM39, B3GALNT2, INIP, GOLT1B, RPN1, PTBP1, WAPL, ACIN1, CDK12, PNP, EPCAM, NOSIP, JMJD1C, RAB24, NRBF2, GRB7, STT3A, RSL1D1, PFAS, KIF23, DDX39A, CDK16, INO80, DDX20, TESC, PYCR1, MRM2, ZXDC, REX1BD, NOL9, PCYT2, CSNK1A1, ATP5F1C, MAP2K7, RPL27A, GDE1, AKIRIN1, UBE2T, BOD1, PSMD2, POLR2B, NKAPD1, NOP2, FBXW5, TOP2A, ALYREF, MIER3, BIRC5, NIT2, GCLC, PHF5A, YIPF5, TGFBR3, PTPN4, SPRYD3, GTF2F1, TCERG1, SRSF5, MRPL4, OSBPL3, SLC2A1, STING1, ATP5MJ, PDCD6, DDIT3, UBE2G1, CHUK, SRSF1, NSMF, RBM26, EIF3B, SBF1, ACOT9, MARCHF6, EIF3I, TRIP10, CAPRIN2, MANF, GDI1, THBS1, NAA15, ACTG1, B4GALT5, CENPT, CNBP, MAPRE1, PHB2, MCOLN3, ARL8A, RABGGTA, RNF181, GLG1, USF2, OSGEP, SART3, STX18, ARHGAP11A, CDC25A, DCAF13, SPATA20, KMT2E, PLK1, NR2C1, ATF4, UBE2D3, CBX8, JPT1, XPO6, CXXC1, CENPA, IMPDH2, RHEB, PPRC1, CTSA, SRPRA, AK2, CNOT9, GBA1, ING3, CARS2, RHOU, MYL6B, DRAP1, EDC4, PANK2, IVNS1ABP, SARAF, NCAPD2, NGDN, CDAN1, ADRM1, BMI1, PRELID1, ADIPOR2, NDUFAF7, MEST, RFWD3, CAPN2, PFN2, ATP6V0E1, SELENOS, SMTN, RFNG, RPL41, CGAS, CERS2, ELOVL1, SLC20A1, OSER1, CRKL, KRR1, INAVA, FDFT1, SYVN1, RPS26, ZNF165, HSPA14, MARCHF5, ARHGEF7, MAP4K5, SMC3, CSNK1D, ZNF146, METTL3, WDR43, LRRC59, TRIP6, TSFM, UHRF1, NOL8, CDK11A, RPS11, EFNA1, MAGOHB, STK38L, CDC6, NPM1, POGZ, PRR14, PHAF1, ZSWIM8, NOC2L, BCAR3, ANLN, STOML2, PRRC2C, ZDHHC7, RABGGTB, MRPL38, DDX24, ITGA5, RPS28, RNASEH1, KIF2C, PPIE, CELF1, RBM23, TSC22D2, ANXA1, CTR9, SEMA4B, HNRNPU, PLK2, POLE3, VDAC2, RPL7A, RIOK3, ZNF317, ATG4B, DUS3L, GPBP1L1, ARF4, RPL30, COX19, TUBB4B, SERPINB5, RCOR1, OLA1, SMARCC2, ODC1, SUPT5H, RPL12, WBP11, SPAG5, HCFC1, RND3, FAS, SRRM1, BCL2L11, PRPF3, VPS11, SHMT2, VPS26C, YLPM1, RRP1, TMEM41A, HAPSTR1, TFAM, PPP2R2A, RPS6KB1, MCRS1, USP3, ANAPC11, THAP7, RIT1, LENG8, SURF6, MAT2B, CNKSR1, TAF1D, RABL6, TM4SF1, PLOD3, VDAC3, XPNPEP1, MAD2L2, RPL17, MIF4GD, SEMA3A, CPSF1, GORASP1, DDX21, GRINA, MINDY2, KPNA4, DBF4, ORMDL1, LRRC57, CIT, ANKRD13C, CDX2, MLXIP, FAM241B, SET, NELFCD, MRPS22, MRPL2, SAR1A, RECQL4, RALGDS, DMAP1, TCF7L2, PPAN, ELF1, CDK10, ARHGAP21, KPNA6, USP10, HTRA2, DVL2, MDM2, CYBA, POLR2C, RPL9, STRN4, HDGF, B4GALNT4, GNA12, SPINT1, GTPBP2, HMG20B, CDK4, ZFAND1, ZBED11, RPL14, NEK7, GTF3A, ZNF593, PRRC1, ZNF24, FIS1, PRPF4, EIF3H, RPL7L1, PRPF38A, ATP13A1, PELP1, LBR, MRTO4, ZGPAT, SHROOM3, NDUFV3, ABCD4, SFXN4, PSME2, OLFML3, RTN4, PEX1, VMA12, TMBIM4, BAG1, TM9SF3, MRPL18, DHX8, SERPINB1, RANBP1, SDF2L1, NUP50, PRKCSH, NUP85, CGGBP1, INTS3, TMED9, TCF4, MIDN, FARSA, ZNF692, RIC8A, ZWINT, KIAA0040, TGS1, OCLN, NDUFAF5, EIF2B2, ETV3, NUP153, COMMD4, RPRD1B, HNRNPA2B1, YY1, TUBA4A, GNB2, FAF2, ZSCAN25, AURKA, GMPR2, USP47, MAK16, UNC50, NDUFV1, PLK4, MTA2, CHMP7, RAD9A, KMT5C, TSEN54, ZPR1, DPH2, THAP12, SSX2IP, EHF, ENSA, EXOSC10, INTS6, C5orf24, RBBP7, TMEM214, KMT2B, MED13, CCDC14, TPRN, CNOT1, REEP4, VPS28, KCTD10, NOM1, TAB2, U2AF1L4, ACVR2B, CCDC137, SART1, GSPT1, PPP2CA, RNH1, DYNC1H1, DIAPH1, UAP1L1, COX4I1, MBNL1, SRSF4, AMPD2, IFRD2, NR1H2, ATP2A2, SPOP, EDRF1, MLX, QKI, KMT2D, APTX, PATL1, CLPX, TIMM44, MYD88, PNPLA2, ZC3H15, LUC7L3, ZNF217, GAPDH, UBA52, MZT1, TBL3, VMA22, NMD3, EXOSC2, RSRC2, KPNA2, RPS6KB2, ZNF384, NLE1, C6orf62, WDR75, PTCD1, U2AF1, CHMP2B, TNFRSF21, GRK2, UTP25, TFCP2, CLK4, BRD8, CDCA5, SMYD5, GPRC5A, USP38, CCNL2, MCM7, MAF1, RP9, DCAF15, RPS16, NAGPA, KDSR, SOCS2, SMAD1, TCEAL9, DDX23, FXR1, CANX, RPL18, CFL1, SOD1, RPS2, NUP98, ACAA1, SFT2D1, EPS8L2, KIF5B, DDHD1, TRMT6, MALSU1, CLPTM1L, HFE, METTL14, TMEM147, RTCA, CD46, CKAP2, ZFAND2B, PDCD10, MRPS35, KITLG, RIOK1, RPL28, ULK3, ANXA2, KHSRP, CCT7, POM121, SMAD5, SNRPB, FTSJ1, CAMLG, WDR24, TIMM23, EWSR1, SNU13, HDAC3, CDC20, TNFAIP3, ENOSF1, KIF20A, MRPL51, MCM2, DNTTIP2, SUPV3L1, COPS2, ILF2, BCCIP, FNDC3A, RPS4X, ZC3H18, LZTR1, PDS5A, MSTO1, SH3BP4, SRSF3, PES1, DPF2, PTTG1, LYPLA2, EXOSC9, SLC25A28, SHC1, POLR1E, RAD21, ANAPC5, VPS18, GRSF1, TXNDC11, CHORDC1, APEX1, SSR3, LSG1, ZRANB1, RPL35, NUP62, NOLC1, CLINT1, BPHL, PPP1R12A, ZCCHC8, MET, CCDC59, NACA, IQCB1, UQCRQ, IST1, PTPN6, DNAJB6, MRPL20, MEN1, ACP2, TINAGL1, DNAJC14, MKLN1, SGPP1, GNL2, FDX2, INTS12, CREB3L2, ARRDC2, YTHDF2, NOB1, TMEM87A, NCAPH2, MLLT10, TTC23, RPAP2, NDUFS7, BRPF1, CD55, TMEM259, DDX41, NEURL4, PSMC6, NAA50, FAM133B, EMG1, PQBP1, GGA2, AFTPH, WDR83, MSANTD3, RBM8A, TSPAN5, SNW1, TSN, RPS20, NDUFA10, PRP4K, TIPARP, FASTKD4, URGCP, TUBA1B, PFKL, TASOR2, NIFK, HAUS2, TJP1, HAUS5, OS9, C2CD2L, WDR81, KIF11, POLDIP3, RPS21, GNAS, USP21, WDR73, MARK3, BRD9, TJP2, SUPT6H, WNK1, ACTR3, ZMYM5, PTPN12, KLF5, SAP30BP, YEATS4, MIEF1, CNIH1, PIAS1, YTHDF1, AMOTL2, SCRIB, PPP6C, NISCH, INO80B, PPP2R2D, MAT2A, MBD1, SLC35B1, VCP, RBM22, MLH3, HSPD1, MSL1, HDLBP, RPLP1, TRMT112, AXIN1, EOLA2, FANCG, ANKRD54, CDIPT, CCNT1, RPS7, CKB, CALR, RNF7, RAF1, PISD, SPEN, HECTD3, ILK, HSD17B10, CDK5RAP3, RAN, RCHY1, CSDE1, GEN1, SAP18, ZNF3, NCOA6, HGS, SMAD7, RRN3, STARD7, EIF3D, HNRNPH3, ATP5F1B, ARHGDIA, ELF3, WSB1, VPS37B, IMP4, PHIP, STMN1, TUBGCP3, COQ8A, DPP7, REPIN1, CTDNEP1, SLC35F2, SATB2, BCKDK, ZNF431, PDHB, RPL24, TSSC4, RO60, SAT1, RPS27A, RPS15A, FUS, AP3D1, CCNH, HSPA9, KRT18, ZKSCAN5, TIAL1, MARK2, HAUS6, ZNF232, TES, SNRNP200, ACTL6A, FBXO5, CHPF2, TRIP12, ABHD17A, TRMT2A, CANT1, PLEKHJ1, CCAR2, BTF3, RBM17, BZW1, RACK1, ASB7, TIMM17A, PRORP, PRPF39, EIF3F, NUCLEOLIN, LMNA, NUMA1, HRAS, SLC25A38, KRT4, SLC25A3, EPHB4, WDR74, ATG9A, USP12, TNK2, CMC2, ARRDC3, XBP1, ARSJ, BROX, PSMD4, RPL4, PSME3, JOSD1, PIM2, TSR1, NUFIP1, INSIG2, FRS2, CIRBP, HYOU1, SRP14, DNAJA4, ARL6IP4, DPH3, SPTAN1, UTP14A, LAS1L, ACTR8, PCNA, PAGR1, SF3A3, CSK, RPL22L1, SUOX, FTH1, NRBP1, PNISR, BHLHE40, PFKFB3, EPHA2, AKT1, NUFIP2, KMT5B, GLUL, CXCL3, HSPH1, RBMX, ITGA2, PER1, PRPF40A, PPHLN1, INO80E, CDC37, GCNT3, DNAJA2, HNRNPF, HNRNPK, TOR1AIP2, LDLR, HMGN1, POLG, SMARCD3, FNBP4, UBN1, RPLP0, U2AF2, RPL10A, FHL2, SLU7, ADD1, UQCRB, ATP5MK, TRPT1, EIF5, SF3A2, HNRNPH1, NAA25, TRIM8, DNAJA1, EIF3G, DCBLD2, KRAS, BUD31, ZNF426, CCNK, TAF1C, PFDN1, UBTF, DNAAF2, WDR36, MFHAS1, PSMC1, MDM4, CCT2, UBXN1, DNAJB12, BCLAF1, TNK1, ADGRF1, CDR2, TARS1, RAB5IF, NUF2, EFNB2, MED8, PLPBP, RASL11A, PRRC2B, UBR5, ATXN2L, BZW2, AP1G2, ARL16, CKAP5, PIH1D1, AHCTF1, HIRIP3, VPS51, MED15, MATR3, HSF1, LRR1, ENGASE, RPL37, SRSF6, SRSF7, GSDMD, LUC7L2, ESF1, WEE1, NOP53, MRPL21, UBE2N, KRT15, WDR55, HSPA8, MLF2, TIPIN, LCLAT1, ACADVL, RNF123, EIF6, TBL2, PPAT, ARCN1, BRD3OS, CDCA3, FLVCR1, MLST8, UBL4A, ELF2, KDM2B, HERPUD1, YME1L1, ESRP2, SPRTN, CHTOP, EIF3E, RPS12, KLC2, RNPEPL1, SUN1, ZFAND5, RIPK4, NARS1, CTCF, ESYT1, DDX5, MIMS1, COX16, EIF4B, PXMP2, RBM25, ZMYND8, PABPC4, JMJD8, NIP7, MYBBP1A, SCAMP2, PRELID3B, PSMC2, RANBP9, UCK2, YWHAE, PLCB2, FOSL1, PLEKHG3, CCDC78, PHKG2, YAP1, UBAP1, RPS9, KRT80, RPL13A, HNRNPA1, MTCH1, XPO1, F11R, LSM1, METAP2, TOMM34, GPATCH4, HMGN2, ATP6V0B, PPP4C, ISOC2, SRRM2, RICTOR, WDR3, ESS2, HNRNPM, NOL12, SLC25A36, LRRC42, ABHD11, WDR82, ASNSD1, KLHL21, FIBP, FAM199X, EMC9, HSP90AB1, PRPF8, PPP4R2, ATF3, COASY, WAC, LEMD2, CTDSPL2, POGLUT2, NUP58, TMEM200A, MTX1, CIAO1, ATAD3B, CHMP1A, TMEM39A, PSMC4, DEDD, DPH1, EIF4G2, EXOSC8, MAP2K3, UCK1, ALKBH6, PAIP1, CCT4, ZC3HAV1, GEMIN2, NFKBIA, CTU2, KDM3A, LRCH4, FASN, STEAP1, HARS1, PXN, RPL5, ADM, CEP170, EIF4G1, POFUT2, TROAP, EIF4A1, MBD6, ARFGEF1, KRI1, SETD1B, EPHA1, BCAR1, IDI1, LTAP1, BRIX1, CFAP20, SSBP4, SMARCAD1, CNOT8, MCMBP, ARFGAP1, RANBP3, TJAP1, SLC25A22, ILRUN, DGAT1, NOP56, SPIN1, FOXJ3, RIOK2, RSRP1, RHOT2, STXBP2, GID8, UBE2Q1, YTHDF3, DDX6, CLK3, NSUN2, RSL24D1, MCM3, PSMD13, HBS1L, ZNF184, BAP1, TPT1, RRM2, THOC6, AIRIM, CAV2, PRPF38B, SAMD8, UMPS, CCDC174, ZBTB17, SH2D3A, YBX3, TTK, SAV1, XAB2, MUS81, CC2D1B, POLB, BCL2L2-PABPN1, RETREG2, TRIM16, CASP2, DBNDD2, NAB1, DHX15, LTA4H, RRP12, BCOR, CAND1, EIF4A3, SERP1, BDH2, CHMP2A, PARP2, PAXBP1, EZR, EGLN2, MLXIPL, ROCK2, PPP4R3A, NSUN5, PDGFA, SRSF11, FZR1, SEMA3B, PREB, TNFRSF10D, POM121C, MRS2, COPG1, LUC7L, MSL3, ARHGAP29, CACYBP, TYW1, ALPP, CDH1, NAXD, RPAIN, GIGYF1, SERBP1, MAPK1IP1L, BMS1, SLC38A2, C1orf174, OGT, UBL5, TLN2, KHDRBS3, PSMD6, SNRNP70, DDX11, SHOC2, ZYX, HSPA5, CREB3, F3, KANSL2, RNF126, FBL, SNX17, ORC4, CD151, IRF3, C1orf35, MKI67, RPS19, CCNF, E2F4, CHD8, WTAP, NUP155, NAA30, CALB1, TNFSF9, LSM14B, GFUS, RTRAF, CCDC51, PMAIP1, PIDD1, ACSL3, PWP2, EIF3M, MTRR, NCK2, OSBP, KARS1, MBD2, CPEB2, ZNF714, ARL5B, ZZZ3, CCNL1, MMADHC, SMPD4, KAT2A, MDH2, PSMA2, FIP1L1, QRICH1, NFYA, CGRRF1, CBLL1, RELT, SIRT7, RPS3A, SDF4, MGME1, ATP6V1G1, EIF3A, PIP4P1, CALU, PCSK9, MGAT4B, CWC15, PSMA4, DNAJC17, G3BP2, CARS1, ZNF687, ATP6V1D, KLHL42, CSTF1, MRPS30, SLC25A39, SSRP1, USP42, NET1, RNF4, CHD1, DDX55, VPS4B, CLK1, CLTC, RNF8, PSMB4, PODXL, C11orf24, SLC25A11, ENC1, AKAP8L, NSD1, MARF1, SCYL1, NUP54, RHBDF1, PTMA, USP14, PLK3, MIER1, SLC71A1, FGFR1OP2, PDZD8, RPL32, TRA2B, RPS15, CPSF4, PSMD7, ZMYM2, OGFOD1, SF3B3, IPO4, DDX3X, CALM3, PIM1, PIP5K1A, MOSPD1, DUS1L, MTUS1, PICK1, RLIG1, SLC12A4, ATF1, TPR, METTL17, NPRL2, GUK1, PIGS, TTC31, POLK, PDE12, ZNF121, AAMP, TNFRSF10B, ILF3, CCDC186, KDM6A, ZNF430, EIF1, RNF40, CBX6, ANKRD13D, SLC26A6, LRCH1, HNRNPC, MCM9, RNF220, RMP64, L3MBTL2, RGP1, POLE, CSRP1, SAFB, NCBP3, COPB2, FOXN2, MRPS2, ANGEL2, DYNLL1, SNRPB2, PABPC1, KRT8, KXD1, DKC1, PPIA, NOAZFP, GSK3B, DKK1, ACTB, ARRDC1, PPIF, HMGCR, TMEM18, PAF1, SLC5A6, CIBAR1, TSPYL2, RIF1, FAT1, RIPK2, ETF1, SSB, BRF1, CPSF7, EGLN1, NCDN, RBM38, RBM33, RAD23A, DDX56, NOL6, PANK4, GTPBP4, GTSE1, CREBBP, TBC1D17, PRC1, PTP4A2, LTBR, ABCF3, AXIN2, PCSK7, CLOCK, CYCS, EEF1B2, PSMA7, MORF4L1, DNAJC15, THUMPD3, NAT9, TTC5, ZDHHC5, IDH3G, ZBTB35, MRPL52, CWC25, PA2G4, TMEM184A, URB2, DRG2, EIF5A, TMC3, TAF6, JTB, USE1, RNF13, DCLRE1A, BYSL, IRF2BP2, BRMS1, MECP2, CASP8AP2, JAG1, ZFP91, VTA1, SLC75A1, RPL15, MKNK2, ABT1, SLC29A1, FLII, MTG1, CBR1, SMC2, TRMT1, ZNF800, GPS2, MIA3, MED13L, GTPBP3, ANKRD28, EIF2B4, RPL19, GPBP1, ATG16L1, STRN3, BBLN, HAX1, QTRT1, MAP1S, DDX51, RPL10, UBXN6, LSM14A, PDIA3, IFRD1, LEMD3, PITPNB, ZNF92, GGA3, NUDT22, POR, FTSJ3

Column: mmc5.xlsx-5_Gene_lists_single_comparisons-MesoII
Genes (734): HMGN1, WDR74, MRPL28, PITPNB, TMEM259, MRPL51, PTTG1, MRPL15, FAM3C, FTSJ3, NOB1, CDCA8, SUGP2, HSPA9, HGS, NDUFV1, POLR2B, CERS2, PTP4A1, RSRC2, PATL1, EIF3B, MLX, FANCG, CCNL1, EXOSC8, XRN2, H2AZ1, EFHD2, POLR2C, FBL, NMD3, GRAMD1B, TOP2A, RPL21, DMAC2, NUP155, GRSF1, ABL1, YWHAE, RAB34, PPIF, ILF2, NOP56, GNB2, PTP4A2, IMP4, SNX17, CHMP1A, SSR3, FIBP, SBNO2, RPS12, SF3A2, G3BP1, JTB, TMX2, PSMD2, RPS25, WDR1, CRKL, KRT7, RPL9, RPL37A, DNAJA1, PDCD6, PSMD4, STRN4, RPL30, HNRNPM, EIF2B4, IVNS1ABP, HSP90AB1, UBE2J1, LDHB, USF2, NFE2L3, SF3B6, MORF4L1, PSMC2, UBE2K, UHRF1, FLII, H3-3B, MPDU1, SRSF6, THBS1, LRRC59, KRT8, GNL3, CNOT1, RPLP0, CENPT, FDFT1, PRPF4, TACC3, PPIA, SREK1, TOP1, MARCHF6, DHX9, PNN, SF1, RNF181, NOLC1, MCM2, GTF2F1, CAPN2, ELAC2, CUTC, ARHGAP5, TMEM147, SRSF7, YTHDF2, MRPS2, RPL10, MTCH1, ANXA5, PTMA, CREB3, CDC37, RAB1A, PRCC, S100A13, SMG5, RRP12, TIMM23, USP14, HNRNPF, COPS2, SAV1, PTPA, GPX4, HNRNPU, KPNA2, CHORDC1, GNAS, ATP6V0B, KIF20A, MRPL55, ILF3, SERF2, PAIP1, IDH3B, GRINA, GSPT1, SHC1, WDR82, YRDC, PNISR, WBP11, RBM3, PFDN5, MCMBP, RLIG1, PSMA4, NOC2L, POLE3, UBE2D3, HDGF, DCAF13, SOD1, ERP29, SMC3, C6orf62, AAMP, HNRNPK, RBBP7, TM4SF1, RPL35A, LRPPRC, RPL14, GUK1, IFRD1, RPS4Y1, EIF3M, MAK16, PA2G4, EEF1A1, TM9SF3, ANKRD1, CFAP20, RNF126, UBE2G2, ELOB, VDAC3, PLK2, MBNL1, MCL1, TRIM28, MRPS30, GSTK1, ANXA1, CREBZF, EIF3G, CLPP, RTRAF, GPS1, RPS19, DUSP5, TGOLN2, PSMA6, EGLN1, PCGF3, ACTR3, WDR75, MTX1, CSNK1A1, TUFT1, SNW1, CIRBP, SLC35B1, LAMB3, FKBP10, UPP1, SPATA20, NOM1, SMARCE1, UBE2R2, TECR, UNC119, MATR3, TGFBI, XPO1, UGCG, RPL26, RBMX, IPO7, NUDT21, RPL5, RPS4X, NUP62, SERBP1, DDX17, ARL6IP4, SMURF2, MRPL20, ATXN2L, EIF5A, JMJD6, SIK1, HSP90B1, SOD2, PSMC1, DCTN1, HNRNPL, EIF6, RPS3, CDK5RAP3, DDX56, BRMS1, HNRNPH3, UBE2C, ACADVL, CXCL8, DPF2, SF3B3, ZFAND1, CSRP1, SLC25A3, RPL19, SRSF3, EEF1B2, PSMD12, PELP1, BAZ1A, WAC, ZPR1, DKC1, EXOSC9, CBR1, RPS9, SNU13, SPTAN1, RTN4, ZNF24, LTA4H, ANAPC5, MYL6, USP8, PABPC4, RPS7, PFDN2, EDC4, SRSF5, NOL11, PSMB4, BCKDK, PRRC1, IMPDH2, BUD23, MYL6B, MMADHC, NUCLEOLIN, PUM2, RAD23A, RPS27, RND3, EEF1D, TCP1, EIF4A1, RUVBL2, DDX3X, CDK2, CNOT3, QTRT1, PWP2, HNRNPA1, BANF1, PRPF19, AK2, ETS2, ALDOA, PFDN1, NAA40, MCM3, NDUFS7, UBE2Q1, SLC20A1, CDC42SE1, PPP2R2A, HSPA5, UAP1, PSMC5, SRSF2, NARS1, PAK1IP1, HECTD1, PSME3, RSRP1, PXMP2, MSANTD3, HMGN2, SAP30BP, ACTB, CHEK1, PABPC1, HAX1, SLC38A2, PSMD11, TRA2B, GPS2, PIP5K1A, CSNK2A2, CTDNEP1, SLC2A1, POLR2I, ABCE1, TRIP10, RHOT2, RPS3A, TPT1, CALM3, EIF4A2, YBX3, DDX23, FBXW5, NCOA4, NSUN2, SRRT, THRAP3, ETF1, ARHGAP11A, STT3A, HNRNPDL, NOSIP, EWSR1, KIF22, SLC25A11, RPS15, WIPF2, RANBP1, ECI2, SHMT2, PRPF3, SYNCRIP, PTGES3, BCL9L, CCT6A, B2M, AKR1B1, AKT1, VCP, CYTH2, CSNK1D, RPS27L, WDR43, DDX5, CCNK, NR4A1, NAMPT, TNFAIP2, NBPF15, PAF1, NXF1, SOCS2, SNRPD1, MCM7, GFUS, SS18, SLAIN2, PTBP1, EIF3F, MGAT4B, VDAC2, KPNB1, U2AF1, DDX3Y, ATP2A2, KRTCAP2, APEX1, TIPARP, USP10, HNRNPC, DDX42, KRT18, GTPBP4, HDLBP, UCHL1, BCLAF1, DNAJB6, CD151, RBM17, BRIX1, HMG20B, CACYBP, FXR2, PSMC6, MT1E, TSR1, AUP1, SET, SNRPG, RPS26, RPL18, RPL3, SRSF1, RPS28, SMARCC2, DNTTIP2, TP53BP2, POLR1C, RPL4, NACA, MEF2D, ACTG1, IST1, MALSU1, GTPBP2, EIF3A, DNAJB11, CD46, FXR1, MRPS11, ESYT1, TARS1, AURKB, RPLP1, ACIN1, BICD2, HYOU1, EIF3D, SPINT2, SSB, AZIN1, TJAP1, UFD1, TUBA1B, THAP7, PPIB, ARF1, ANKRD13D, G2E3, MED15, RPL35, MYG1, SELENOS, PRPF8, C1QBP, GNA12, LMNA, NME1, NOL6, GID8, AP3D1, NTMT1, RABGGTB, ADRM1, MAP2K3, PSMA7, RPS6, TNFRSF10B, RNF7, EMD, TNFAIP3, GPATCH4, RPL7L1, SRRM2, EIF4G1, DDX21, CHTOP, METTL17, UBE2T, NDUFA10, NUP153, NONO, G3BP2, CPSF7, MDH2, PNP, LRR1, CCT5, PGAM1, MFF, MRTO4, NIFK, CNBP, STOML2, ARHGEF2, SSRP1, LY6K, AMOTL2, TJP2, EIF1, RHEB, RPS15A, CNN2, KIF5B, PSMC4, COPS5, NOP53, TXNRD1, RPL41, DDX41, FBXO9, ZFAND5, SPAG5, KPNA4, SAR1A, FLNC, EIF5, ATF4, DYNLL1, TRMT112, NIP7, CHMP2A, TMED9, EIF4B, RBM25, RFK, PPP2CA, CDK16, NFKB2, POM121C, ATP1B3, EIF4A3, PPRC1, FOSL1, CFL1, RPL32, SMAD5, EMG1, BUB3, NOP2, RPL13, PDCD10, RPL10A, NDUFS3, SRP14, RGS2, UBA52, HSPD1, EIF4G2, MTA2, DDX39A, SLC3A2, CCT4, ERRFI1, ID3, NDUFV3, PLK1, VIM, HSPA8, RBM39, CKAP2, SNRPB, PSMD8, EPHA2, OSGEP, TIMM17A, ANKRD13A, ZWINT, RPS21, NOP16, DCAF7, PTGES2, RPL7A, RPAIN, NUAK2, BHLHE40, NRBP1, OSER1, E4F1, PRKCSH, RAD21, PCBP2, CDC20, CD55, RBM8A, UQCRQ, RPS11, COX4I1, CCNB1, RPS14, MYBBP1A, MTG1, SLC35F2, MRPS22, BAP1, HNRNPH1, ANLN, RPL24, AURKA, RPL37, STRN3, YAP1, RPL28, B4GALT5, UBE2N, SON, VAPA, DDX47, BIRC2, ADM, CCN1, KDELR2, EIF3H, GAPDH, CLK3, ASPH, RFWD3, MRPL52, ZYX, TAF1D, PLAU, PSMC3IP, KLHL21, PCSK7, CTPS1, RPL17, NFKBIA, RPL13A, ATP5F1C, RACK1, BCL2L2-PABPN1, UQCRB, PAWR, SRPRA, PPP4C, EIF4E2, FKBP2, RPL27A, AP3M1, EIF3E, ENAH, CWC15, ZNF207, NUFIP2, KAT2A, RPS20, DRAP1, BLTP2, DCXR, CLPTM1L, ZBED11, HIF1A, NDUFV2, RPS27A, BYSL, FTH1, MAF1, LTBR, ODC1, GPRC5A, CCT7, PRC1, GNL2, LARP1, DDIT3, PHF5A, DDX24, E2F4, TAF1C, BTF3, NSD1, PHB2, MLF2, IFRD2, FLNB, CCT2, API5, LENG8, RPL31, PSMD14, MAT2A, CDK1, EIF1AX, BMI1, POLR1E, NELFCD, PRELID1, PSMD7, ILK, MRPS18A, RPS2, RSL24D1, RPS16, CCNA2, SERP1, SUPT7L, CEBPZ, UBXN1, KIF23, NPM1, ABHD17A, PXN, ALYREF, RPL12, CLK1, PKM, EXOSC2, PFKFB3, PGAM5, RAN
